Paper: PMC12081967
Source: Rummagene, which extracts columns of genes from supplementary tables. Genes are given as human symbols even where the study used another organism, and not in the table's order.

Column: sj-xlsx-1-ojs-10.1177_23259671251336394.xlsx-Human_Inflammation_Panel-Unnamed_0
Genes (255): AGER, ALOX12, ALOX15, ALOX5, AREG, ARG1, ATF2, BCL2L1, BCL6, BIRC2, BORCS8-MEF2B, C1QA, C1QB, C1R, C1S, C2, C3, C3AR1, C4A, C5, C6, C7, C8A, C8B, C9, CCL11, CCL13, CCL16, CCL17, CCL19, CCL2, CCL20, CCL21, CCL22, CCL23, CCL24, CCL3, CCL4, CCL5, CCL7, CCL8, CCR1, CCR2, CCR3, CCR4, CCR7, CD163, CD4, CD40, CD40LG, CD55, CD86, CDC42, CEBPB, CFB, CFD, CFL1, CLTC, CREB1, CRP, CSF1, CSF2, CSF3, CXCL1, CXCL10, CXCL2, CXCL3, CXCL5, CXCL6, CXCL8, CXCL9, CXCR1, CXCR2, CXCR4, CYSLTR1, CYSLTR2, DAXX, DDIT3, DEFA1, ELK1, FASLG, FLT1, FOS, FXYD2, GAPDH, GNAQ, GNAS, GNB1, GNGT1, GRB2, GUSB, HDAC4, HIF1A, HLA-DRA, HLA-DRB1, HMGB1, HMGB2, HMGN1, HPRT1, HRAS, HSH2D, HSPB1, HSPB2, IFI44, IFIT1, IFIT2, IFIT3, IFNA1, IFNB1, IFNG, IL10, IL10RB, IL11, IL12A, IL12B, IL13, IL15, IL17A, IL18, IL18RAP, IL1A, IL1B, IL1R1, IL1RAP, IL1RN, IL2, IL21, IL22, IL22RA2, IL23A, IL23R, IL3, IL4, IL5, IL6, IL6R, IL7, IL9, IRF1, IRF3, IRF5, IRF7, ITGB2, JUN, KEAP1, KNG1, LIMK1, LTA, LTB, LTB4R, LTB4R2, LY96, MAFF, MAFG, MAFK, MAP2K1, MAP2K4, MAP2K6, MAP3K1, MAP3K5, MAP3K7, MAP3K9, MAPK1, MAPK14, MAPK3, MAPK8, MAPKAPK2, MAPKAPK5, MASP1, MASP2, MAX, MBL2, MEF2A, MEF2C, MEF2D, MKNK1, MMP3, MMP9, MRC1, MX1, MX2, MYC, MYD88, MYL2, NFATC3, NFE2L2, NFKB1, NLRP3, NOD1, NOD2, NOS2, NOX1, NR3C1, OAS2, OASL, OXER1, PDGFA, PGK1, PIK3C2G, PLA2G4A, PLCB1, PPP1R12B, PRKCA, PRKCB, PTGDR2, PTGER1, PTGER2, PTGER3, PTGER4, PTGFR, PTGIR, PTGS1, PTGS2, PTK2, RAC1, RAF1, RAPGEF2, RELA, RELB, RHOA, RIPK1, RIPK2, ROCK2, RPS6KA5, SHC1, SMAD7, STAT1, STAT2, STAT3, TBXA2R, TCF4, TGFB1, TGFB2, TGFB3, TGFBR1, TLR1, TLR2, TLR3, TLR4, TLR5, TLR6, TLR7, TLR8, TLR9, TNF, TNFAIP3, TNFSF14, TOLLIP, TRADD, TRAF2, TREM2, TSLP, TUBB, TWIST2, TYROBP

Column: sj-xlsx-2-ojs-10.1177_23259671251336394.xlsx-Design_Data-nCounter_CodeSet_Design_Report_-_Data; sj-xlsx-2-ojs-10.1177_23259671251336394.xlsx-Design_Data-Unnamed_8; sj-xlsx-2-ojs-10.1177_23259671251336394.xlsx-Isoform_Coverage-nCounter_CodeSet_Design_Report_-_Isoform_Coverage; sj-xlsx-2-ojs-10.1177_23259671251336394.xlsx-Isoform_Coverage-Unnamed_2
Genes (22): BMP4, BMP5, BMP7, BMPR1A, BMPR2, CD14, COL1A1, COL1A2, COL3A1, COL4A2, COL5A1, COL5A2, COL6A3, COMP, DCN, DKK1, FBN2, FGF2, FGF4, FGF7, FGFR2, FN1
